Paper: PMC5770158
Gene lists read by software from the paper's tables and supplementary files (Rummagene). Names were converted to human gene symbols, whatever the organism studied; row order is not kept.

Column: elife-31706-supp3.xls-ISL1_target_regions-Nearest_gene_1
Caption: technical reasons cannot be ruled out to account for this result (Figure 6A and **Supplementary file 3**)  Processed ISL1 ChIP-seq dataGenomic regions with enriched ISL1 binding as compared to input ChIP DNA. Cells were captured on day 5 of directed cardiac differentiation. Up to two nearest gene loci within 1 Mb are indicated for each hit region. Columns J and M contain expression ratios between ISL1-positive versus ISL1-deficient hESCs at day 5 of differentiation, as extracted from Supplementary file 1, to indicate which binding events may directly translate into differential gene expression. Up or downregulated genes are indicated using conditional formatting (green or red shading, respectively)
Genes (197): STXBP5, TNP1, PTP4A3, KCNV2, CDKN1B, SLC16A7, TBX2, JAG1, SEMA6A, CCDC141, PLA2G4A, BCKDHB, SPATA16, CLDN20, EXOSC10, RBM19, NR2F1, LOXL4, PAQR3, SMAD3, MID1IP1, JARID2, ADGRL2, HACD4, PRDM1, SUGCT, SLC6A15, RAB6C, REV1, CFC1, SLC15A1, KCNMA1, TENM2, ZNF608, RTN4R, MAML3, APCDD1, DMRT1, DMRTB1, MAP3K15, C3orf52, NSUN6, SOX2, KCTD1, AGTPBP1, ITGB1, STK38L, ASTN1, CTDSPL, FZD7, CTSB, NBPF8, PTPRG, ZMIZ1, SNX19, RARB, BMPER, AKR1E2, POPDC2, PCDH7, NKX2-3, CELF2, LYPLAL1, ARHGAP42, POU5F2, C8orf48, ZNF32, LYPD6, ZNF684, NAV2, MYLK3, POU5F1, TBC1D5, AUTS2, NLGN4X, ZNF76, ITGA1, VAT1L, LYZL1, WNT5A, DCP2, TRAPPC8, LINGO2, AKAP13, SPRY2, EEA1, SOX9, SLC30A10, PTPN3, MECOM, LARGE1, MARCKS, C8B, EXT2, MSX2, NNT, NARS2, PODXL, ID2, FLT1, FAM184A, CHAC2, POFUT3, UMPS, CACNG3, ALX1, KCNG1, HIPK2, WRN, B3GALT2, INHBA, ENC1, RRM1, VAC14, RAB11A, MYO3A, NOMO3, LMO4, KHDRBS3, ATP11B, TMEM229A, ABTB2, ELAPOR2, NKX3-1, NAA38, ATP2B1, TACC1, RPL30, TARS1, CROCC, PANK3, CFC1B, EPN2, LCLAT1, FBXO11, CXCR3, DEFB112, NPS, CDC42EP4, MEIS2, TMEM117, DRD2, PPP1R13B, LHFPL2, RGS4, STAC, MYL9, PBX1, NDFIP2, LRGUK, NTPCR, GBE1, NR4A3, USP24, MPPED2, SEPTIN11, HOOK1, TBL1XR1, FZD5, FRMD4A, RASL11B, LRRFIP1, TLE1, KLF4, FERMT1, NTF3, CTDP1, FEZ2, ASAH2, KIAA0319, FBXW4, KIF26B, ZHX2, CEP162, MEF2C, KCNIP4, TP63, ELOVL4, GATB, RIPOR2, LMAN1, MYO10, UBE2V2, PDCD4, PKDCC, LRRTM1, LTV1, RUNX1T1, CTNNA2, CHRNB4, TXN, HMGA2, PITX1, MCF2L, NABP1, GHITM, FN1

Column: elife-31706-supp3.xls-ISL1_target_regions-Nearest_gene_2
Genes (163): ATP11A, ECT2, PHACTR2, GLI3, EPYC, COX17, TGFB2, CACNB2, SPRY2, ARB2A, TIAM2, LYPD6B, KANK1, SLX4IP, VAPA, PPIAL4A, MACROH2A1, TFAP2D, TOP2B, ANGPTL7, EXOC4, PRPF18, PSKH2, SLC25A28, PUM3, NKX2-6, ISX, DEFB136, ALX4, TMPRSS5, HDIP1, IFNB1, MYO1B, ERC2, ADAMTS7, DBX1, ISL1, SEC61B, NUDT7, GRM3, PRKCB, DLGAP4, SATB1, ANO2, SCFD2, GPR158, FGF10, PDE8A, NPR3, PLEKHM3, RBM20, SMYD3, BAMBI, TSPAN7, PAN3, CDK15, TSSK1B, RPS24, RNF125, ZFYVE21, FBXW7, TNS1, SCAMP1, P3H2, NELL2, RIMS3, TSNARE1, LBH, NRG1, FEZF2, ZDHHC8, MEGF11, REG3A, BBS9, PIN4, PLXNA4, GPR37, HSD17B7, XYLT1, SH3BGRL2, GMNN, AFF3, STIM1, HAS2, ATG5, ARHGAP42, NSG2, DOCK9, CXCL12, BMP2, DAB1, SESTD1, PAPPA2, MREG, NTRK2, ARPP21, MSH6, TCF19, NUDT4, TENM4, NFATC2, SOX2, COMMD10, SGMS1, GPR19, TBX18, TBX5, NAT10, CRIM1, RAD23B, FGGY, EPRS1, HYDIN, ALDH5A1, LMX1A, SHROOM3, LRIG3, FGFR1, NBPF1, BASP1, ACTRT3, ZFAT, CCBE1, DCDC1, CLXN, CD83, RASSF9, ITGB5, PALM2AKAP2, GCSAM, DPCD, RNF144A, AAGAB, NRP1, SCUBE3, PCNX2, MED21, TRIQK, FILIP1L, MGST2, NAA11, AQP4, SDK2, USP6NL, CTTNBP2, MATN2, DOCK1, GRAP, PYROXD2, ITGA9, MAN1A1, SH3KBP1, BCAS3, MSRB3, CLEC2L, SLIT3, RAB17, ARHGEF28, NGRN, KLF6, NFATC1, GLIS1, NTM

Column: elife-31706-supp4.xls-A_Oligonucleotides-Gene
Caption: well as of regions homologous to published mouse ISL1 enhancers (n = 4–5). See **Supplementary file 4**  Oligonucleotides (A), antibodies (B), and signaling molecules (C) used in this study
Genes (34): OTX2, HAND1, ISL1, PDGFRA, BMP4, NR2F2, WT1, NPPA, SOX2, CDH5, NR2F1, MYL3, KDR, MEIS1, ACTN2, MYH6, TCF21, MYH11, KCNA5, MEF2C, PECAM1, SLN, HEY1, IRX4, MYH7, MEIS2, NPPB, RPL37A, KCNJ2, MYL4, DHRS9, NKX2-5, ACTA2, MYL7

Column: elife-31706-supp4.xls-B_Antibodies-Antigen
Caption: well as of regions homologous to published mouse ISL1 enhancers (n = 4–5). See **Supplementary file 4**  Oligonucleotides (A), antibodies (B), and signaling molecules (C) used in this study
Genes (7): MEIS2, NPPA, GAPDH, ISL1, NKX2-5, NR2F1, MYH6
